Paper: PMC11528842
Gene lists read by software from the paper's tables and supplementary files (Rummagene). Names were converted to human gene symbols, whatever the organism studied; row order is not kept.

Column: sj-docx-1-cms-10.1177_12034754241266136.docx-2-Biomarker
Genes (8): CCL2 CCL22 IL10 IL13 IL31 IL31RA IL4 IL6

Column: sj-docx-1-cms-10.1177_12034754241266136.docx-4-Biomarker
Genes (6): CCL17 CCL22 CCR4 FOXP3 IL10 IL2

Column: sj-docx-1-cms-10.1177_12034754241266136.docx-6-Biomarker
Genes (22): CCL11 CCL17 CCL18 CCL3 CCL4 CCL5 CCL7 CCL8 CD163 CD36 CD40 CD80 CRP CXCL1 CXCL5 LILRB4 MIF MPO NLRC4 NLRP1 RNASE3 SELPLG
